Source: Rummagene, which extracts columns of genes from supplementary tables. Genes are given as human symbols even where the study used another organism, and not in the table's order.

Genes (41): ACTR1A, AHCYL1, ATF7IP, BCAP31, CACNB3, CCND2, CD44, CLN5, CXCL13, CYP3A5, DBN1, DECR1, DNAJB12, DPM3, DYNC2LI1, ECHS1, ENO1, EPCAM, FLAD1, GPATCH2L, HIPK3, HLA-DOA, KCTD20, KMT2A, MAN2A2, MCMBP, NES, PSMB4, PSMD4, SCRIB, SHTN1, SOD2, SPAG9, STAT2, STK17B, SUPV3L1, TBC1D5, TM9SF3, TRA, XPNPEP1, ZFAND3
Column: v1.xml-Table_2-Gene_Symbol

Paper: PMC3086939
